Source: Rummagene, which extracts columns of genes from supplementary tables. Genes are given as human symbols even where the study used another organism, and not in the table's order.

Genes (5): TRPS1, SRCAP, NDP, GALNS, LEMD3
Column: v1.xml-Table_3-Mutation_or_Gene

Paper: PMC13666151
